Source: Rummagene, which extracts columns of genes from supplementary tables. Genes are given as human symbols even where the study used another organism, and not in the table's order.

Genes (7): APOB, GCKR, HSD17B13, MBOAT7, MERTK, PNPLA3, TM6SF2
Column: 40519_2021_1287_MOESM1_ESM.docx-0-Gene
Caption: Supplementary file1 (DOCX 219 kb)

Paper: PMC9123074
